Gene lists read by software from the paper's tables and supplementary files (Rummagene). Names were converted to human gene symbols, whatever the organism studied; row order is not kept.

Genes (8): ALOX5, GATA3, IL13, IL31, IL4, PLA2G4A, PTGR1, TJP1
Column: 41538_2026_1072_MOESM1_ESM.pdf-4-Marker

Paper: PMC13558556
